Paper: PMC7247587
Gene lists read by software from the paper's tables and supplementary files (Rummagene). Names were converted to human gene symbols, whatever the organism studied; row order is not kept.

Column: ijms-21-03292.nxml--Lnc_RNA
Caption: enriched canonical pathways is provided in Table 3. Transcriptional upstream regulators are listed in **Table 4**  Transcriptional upstream regulators for key lncRNAs with an activation score (except for MSTRG.4802: here all transcriptional regulators are listed)MSTRG.4390TP53SIRT1MYCSREBF1HNF4APPARGC1APPARGC1BMSTRG.4802ARID5BEsrraHNF1AKMT2DSUB1HTTMSTRG.5042TCF7L2SP1MSTRG.7472ATF4CEBPBNFE2L2XBP1ATF6TCF3TCF4PRDM1HIF1A
Genes (23): PPARGC1B, SUB1, CEBPB, SP1, TCF4, XBP1, TCF3, TCF7L2, HNF4A, MYC, NFE2L2, ARID5B, TP53, HTT, ATF6, SIRT1, HIF1A, SREBF1, PPARGC1A, PRDM1, HNF1A, KMT2D, ATF4
